Source: Rummagene, which extracts columns of genes from supplementary tables. Genes are given as human symbols even where the study used another organism, and not in the table's order.

Genes (5): C6orf47, BAG6, PRB3, GPANK1, CLIC1
Column: KVIR_13_2081291.nxml--GO_group

Paper: PMC9225221
